Source: Rummagene, which extracts columns of genes from supplementary tables. Genes are given as human symbols even where the study used another organism, and not in the table's order.

Genes (40): ADGRB3, AGPS, ARHGEF26, ATP11A, AUTS2, CACHD1, CCDC102B, CCDC40, CDH7, CFAP96, CNTNAP2, COL13A1, CTIF, DOK6, FARS2, FAT3, FRAS1, FUT9, GABRG3, GPC5, KCNAB1, KIAA1549L, KIF26B, LONP2, MSRA, NCAM2, OR2T1, OR8G1, OR9G9, PCNX4, PHYHIPL, PRKCI, PRRC2B, RAB2A, RFESD, RPSA, SGPL1, SLCO3A1, SPAG16, TUSC3
Column: pone.0136771.s002.txt--HG18_GENE_OVERLAP
Caption: We ran both the standard GRC pipeline and the ref+ pipeline (raw results in **S1 Table**)  VNA annotations and presence in samples.This spreadsheet contains information about each VNA and its status in each individual. It is stored in comma-separated values (CSV) format. The columns indicate the location of the VNA insertion in hg18, the sequence of the VNA, the gene (if any) which it overlaps, a column for each of the 16 individuals indicating its presence/absence as determined by the ref+ pipeline, a column for its status as indicated by the GRC pipeline, and a column for the status as determined by our validation classifier.(TXT)  Click here for additional data file

Paper: PMC4556445
